Gene lists read by software from the paper's tables and supplementary files (Rummagene). Names were converted to human gene symbols, whatever the organism studied; row order is not kept.

Genes (28): ATRX, CIC, CLVS2, EEF1G, EIF3L, EIF4B, EIF4E3, EPC2, EPHA7, ESX1, FUBP1, HDAC1, HDAC2, HOXD3, IDH1, KDM6B, KMT2A, MGMT, NIPBL, NOTCH1, NOTCH2, NOTCH3, PIK3AP1, PIK3CA, RIF1, SACK1A, TP53, TTN
Column: oncotarget-08-35523.nxml--Unnamed_0
Caption: but who had clear disease progression. We identified two patients, one with progression after **2**  Exome mutations, hTERT promoter mutations and G-allele status of anaplastic oligodendroglioma patients with short-term versus long-term survival treated with RT and PCV within NRG Oncology RTOG 9402IDH1CICFUBP1NOTCH1NIPBLESX1PIK3CAAC005014.2EIF3LFAM83ARIF1RLBP1L2TTNEIF4BEIF4E3EPC2KDM6BATRXNOTCH2NOTCH3HOXD3EEF1GEPHA7HDAC1MGMTMLLMLL2PIK3AP1TP53HDAC2G-AllelehTERTSurvival (years)PFS (years)Progressive disease?

Paper: PMC5482595
